Source: Rummagene, which extracts columns of genes from supplementary tables. Genes are given as human symbols even where the study used another organism, and not in the table's order.

Genes (7): COL1A1 COL1A2 COL6A2 COL6A1 COL6A3 COL3A1 COL14A1
Column: jcdd-04-00024.nxml--Gene
Caption: Transcription Kit (Thermo Fisher Scientific). Forward and reverse primer sequences employed are shown in **Table 2**  Forward and reverse primer sequences used for collagens in the chick OFT. The ARBP and PGK-1 primer sequences were obtained from [38,39], respectively. Other primer sequences were designed by our group using Primer Designer software (San Diego State University Biological Workbench, San Diego, CA, USA; and Northwestern University Oligo Calc, Chicago, IL, USA)COL1A1COL1A2COL3A1COL6A1COL6A2COL6A3COL14A1ARBPPGK-1

Paper: PMC5753125
